Source: Rummagene, which extracts columns of genes from supplementary tables. Genes are given as human symbols even where the study used another organism, and not in the table's order.

Genes (6): SDCBP C4A C5 C3 MMP11 C2
Column: fnhum-08-00734.nxml--Unnamed_1
Caption: false according to the participant's personal opinions. ST includes three subscales: Self-Forgetfulness vs. Self-Consciousness (ST**1**)  Exemplary Items for each of the sub-scale of the self-transcendence and cooperativeness dimensions as assessed by the temperament and character inventoryST1ST2ST3C1C2C3C4C5

Paper: PMC4166896
